Paper: PMC8572288
Gene lists read by software from the paper's tables and supplementary files (Rummagene). Names were converted to human gene symbols, whatever the organism studied; row order is not kept.

Column: 41419_2021_4117_MOESM6_ESM.docx-1-Antibodies
Caption: Supplementary Tables
Genes (5): SIRT2, SIRT6, SIRT3, GAPDH, SIRT1
